Paper: PMC4861258
Source: Rummagene, which extracts columns of genes from supplementary tables. Genes are given as human symbols even where the study used another organism, and not in the table's order.

Column: pgen.1006029.s005.docx-0-GRAIL_candidate_gene_s
Caption: reduced genetic variability (RGVs) were identified in the ESS cohort (MAF<0.01 over >250 kb), **S2 Table**  Regions with reduced genetic variability, including GRAIL pathway analysis results.Significant p-values (pGRAIL<0.05) and tumour associated antigen genes are indicated in bold.(DOCX)  Click here for additional data file
Genes (90): ACAD11, ACBD5, AKAP7, APOOL, AR, ARB2A, ARHGAP11A, ASXL3, ATG4A, ATOSB, BMP15, CATSPERG, CBR4, CD99L2, CDKL5, CFAP47, CGGBP1, COPG2, CRACD, CT55, CYLC1, DACH2, DCAF12L2, DNAJC19, DUSP21, EDA, ELP6, F9, FAM13B, FAM199X, FAM9B, FMN1, FMR1, FTMT, FUNDC1, GLIPR1L1, GPC3, GPR139, H2BC26, HAGHL, IL13RA2, INTS4, KCNT2, KPNA3, LBR, LHFPL6, MAD2L1, MAGEA11, MAGEA4, MAGEA9, MAGED2, MED13L, METTL18, MRPL42, NBEAL1, NEXMIF, NUP62CL, OPHN1, PAGE2B, PDIA4, PDILT, PGR, PHF8, PPP1R2C, PRR16, PWWP3B, RABGAP1L, RELL2, RPL41, SAGE1, SCGB1C1, SLC16A7, SLC38A9, SLC5A4, SPIN3, TCEAL6, TDRD3, TMEM190, UBA52, UROC1, USP9X, WDR77, XAGE5, ZC3H12B, ZDHHC15, ZNF155, ZNF41, ZNF512, ZP2, ZPBP

Column: pgen.1006029.s006.docx-0-GRAIL_candidate_gene_s
Caption: the RGVs, 41 of the 109 regions (excluding regions without genes) are connected (pGRAIL<0.05, **S3 Table**)  GRAIL pathway analysis results from associated regions and regions with reduced genetic variability.Significant p-values (pGRAIL<0.05), snoRNA and tumour antigen genes are indicated in bold.(DOCX)  Click here for additional data file
Genes (94): ACAD11, AKAP7, AKR1D1, ANKRD26, APOOL, AQP11, AR, ARHGAP11A, ASXL3, ATOSB, BMP15, CBR4, CD99L2, CDC23, CETN3, CGGBP1, COG6, COPE, COPG2, COX6B2, CRACD, CT55, CXorf38, CYLC1, DACH2, DCAF12L2, DDX43, DNAJC19, DUSP21, EDA, ELP6, F9, FAM199X, FAM9B, FMN1, FMR1, FTMT, FUNDC1, GLIPR1L1, GPC3, GPR139, GPR84, H2BC26, HAGHL, IL13RA2, KCNT2, KPNA3, LBR, MAD2L1, MAGEA11, MAGEA4, MAGEA9, MAGEB10, MAGEB16, MAGED2, MED13L, METTL18, MRPL42, NBEAL1, NEXMIF, NUP62CL, OPHN1, PAGE2B, PDILT, PGR, PHF8, POU5F2, PPP1R2C, PRR16, PSMD5, PSMD8, PWWP3B, RAB18, RABGAP1L, RELL2, RPL41, RS1, SAGE1, SCGB1C1, SLC16A7, SLC38A9, SLC5A4, SPIN3, TCEAL6, TDRD3, UROC1, WDR77, XAGE5, ZC3H12B, ZDHHC15, ZNF155, ZNF512, ZP2, ZPBP
